Paper: PMC7446229
Gene lists read by software from the paper's tables and supplementary files (Rummagene). Names were converted to human gene symbols, whatever the organism studied; row order is not kept.

Column: tgaa010.nxml--Regions_hemisphere
Caption: to rereferencing based upon review of clinical information regarding seizure onset and interictal activity. **Table 2**  Number of subjects with electrodes localized to each regionAHPHDLPFCVLPFCPLTPCCPHCLPCERCALT
Genes (6): SLC25A3, NAAA, CRYGD, LIPH, PCSK7, GPT
